Paper: PMC12064115
Source: Rummagene, which extracts columns of genes from supplementary tables. Genes are given as human symbols even where the study used another organism, and not in the table's order.

Column: TEMI_A_2494705_SM3824.docx-2-HES4
Genes (383): ACOT9 ACP2 ADAR ADCY3 ADCY7 ADPRH ADPRS AGRN AMBRA1 ANKFY1 APOBEC3F APOL1 APOL2 APOL6 ARCN1 ARID5B ARL5B ARMCX3 ARRDC3 ASPHD2 ATF3 ATF5 ATOX1 ATXN7 AXL BAK1 BATF2 BBX BMPR2 BRD7 BST2 BTN2A2 BTN3A1 BTN3A3 C11orf68 C1GALT1 C1QA C2 C2CD3 C6orf47 CACNA1A CAPN2 CASP10 CASP7 CASZ1 CBR1 CCDC194 CCDC97 CCNK CCR1 CD274 CD300A CD38 CDK17 CDK5RAP2 CDKN1A CIMAP1B CISH CMPK2 CMTR1 CNDP2 CNOT4 CNP CRACR2A CREB3 CREB3L2 CSNK1G1 CSRNP1 CUEDC2 CUL1 CXCL10 CYSLTR1 DCAF5 DCP1A DDX60 DDX60L DHX58 DNAJC1 DRAP1 DTNBP1 DTX3L DUSP5 EFR3A EIF2AK2 ELF1 ELF4 EPB41L3 EPHB2 EPSTI1 ETV6 ETV7 EXOC3L1 FAM111A FAM168A FAM8A1 FANCA FBXO39 FBXO6 FFAR2 FIBP FMNL2 FYB1 GADD45B GALM GBP1 GBP2 GBP3 GBP4 GBP5 GBP6 GCC1 GCH1 GIMAP4 GLMP GNG2 GORASP1 GPATCH3 GPKOW GRAMD1B GRIN3A GSDMD GSTK1 GTF2F1 GTPBP2 HELZ2 HERC5 HERC6 HEXD HLA-A HLA-B HLA-C HLA-F HMGN4 HSH2D IER2 IFI16 IFI27 IFI35 IFI44 IFI44L IFI6 IFIH1 IFIT1 IFIT2 IFIT3 IFIT5 IFITM1 IFITM3 IGFLR1 IL15 IL15RA IL1RN IL2RG IP6K2 IRF1 IRF2 IRF7 ISG15 ISG20 JUP KBTBD4 KCTD14 KEAP1 KIAA0040 KIAA1958 KLHDC7B KLHL6 KPNB1 KPTN LAMP3 LAP3 LGALS3BP LGALS8 LGALS9 LIF LY6E LYSMD2 MAD2L1BP MANBAL MASTL MATCAP1 MDK METTL4 MFAP1 MIA3 MICA MICALL1 MICB MOB3C MOV10 MR1 MRPL44 MUL1 MVB12A MX1 MX2 MYD88 MYO18A MYPOP NASP NCOA3 NFE2L1 NFKBIE NLRC5 NMI NMRK1 NOD1 NUB1 OAS1 OAS2 OAS3 OASL OGFR OTOF PARP10 PARP11 PARP12 PARP14 PARP9 PATL1 PATL2 PCK2 PDCD1LG2 PDIA3 PGAP1 PHACTR1 PHACTR2 PHF11 PI4K2B PIK3AP1 PIM2 PIP4K2C PKN1 PLAC8 PLAGL2 PLSCR1 PMAIP1 PML PNPT1 POLB POLDIP3 PPFIBP2 PRDM1 PRKAB1 PRKAG2 PRKCE PRKD2 PSMB10 PSMB8 PSMB9 PSME1 PSME2 PTP4A1 PTPN1 RBBP6 RBCK1 RBM43 RCBTB1 REC8 RGL1 RHBDF2 RIGI RINL RIPK1 RIPK2 RMI2 RNASEL RNF114 RNF138 RNF213 RNF31 RRAS RSAD2 RTP4 RUBCN RUFY4 RUNX1 SAMD4A SAMD9L SAMHD1 SASH3 SCARB2 SCRN3 SCYL3 SDC3 SECTM1 SELL SEPTIN4 SERPING1 SHFL SHISA5 SIGLEC1 SIL1 SLC27A3 SLC35A4 SLC37A1 SLC3A2 SLC61A1 SNTB1 SNX12 SNX20 SOCS1 SOS1 SP100 SP110 SP140 SPATA13 SPATS2L SRC STAT1 STAT2 STOML1 STX17 SYNPO2 TAP1 TAP2 TAPBPL TCTA TDRD7 TENT5A TFG TICAM1 TIMM10 TLNRD1 TLR7 TMEM106A TMEM123 TMEM140 TMEM179B TMEM184C TMEM255A TMEM268 TMEM62 TNFAIP3 TNFSF10 TNFSF13B TNFSF15 TNKS2 TOR1B TRAF3IP2 TRAF6 TRAFD1 TRANK1 TRIM14 TRIM21 TRIM22 TRIM26 TRIM38 TRIM5 TRIM56 TRIM6 TRIM69 TTC21A TYMP UBA7 UBE2L6 UBQLN2 UBQLNL UBR1 UNC93B1 USF1 USP18 USP25 USP39 USP42 UVRAG VAMP5 VPS26C VSIG10L WARS1 WDFY1 XAF1 ZBP1 ZC3H12A ZC3HAV1 ZCCHC2 ZFYVE26 ZNF408 ZNF496 ZNF672 ZNF684 ZNFX1 ZSCAN16

Column: TEMI_A_2494705_SM3824.docx-3-gene
Genes (169): AFG2A AKNA ARIH1 ARL15 ATF3 ATP11B ATP2B1 B4GALT1 BRAF BRD1 BRD2 BRD7 BST2 BTG2 CALR CBLB CCL4 CCNH CD38 CD69 CDK17 CEMIP2 CEP78 CFAP210 CHD1 CHIC2 CITED2 CMIP CMPK2 CNOT6L CRY1 CXCR4 DDX3Y DDX60 DDX60L DENND4A DNAJB6 DTX3L DUSP1 DUSP2 EGR1 EIF2AK2 ELL2 EML4 ENC1 EPSTI1 FBXO11 FBXO33 FOS FYN GADD45B GBP1 GBP4 GBP5 GIMAP7 GNLY H1-3 H2AX H3-3B H4C3 HERC1 HERC5 HSPA8 ID2 IDI1 IER2 IFI44 IFI44L IFI6 IFIH1 IFIT1 IFIT2 IFIT3 IFNG IFRD1 IRF7 ISG15 ISG20 JUN JUNB KANSL2 KDM6A KLF12 KLF2 KLHL24 LAG3 LGALS1 LRRC8C LY6E MAPK1IP1L MT-ND1 MT-ND4L MT2A MX1 MX2 NFKB1 NFKBIA NIBAN1 NR4A2 NR4A3 OAS1 OAS2 OASL OOEP PARP14 PARP9 PDE3B PDGFD PELI2 PER1 PIK3R1 PIP4K2A PLSCR1 PMAIP1 PNRC1 POLR2A PPM1L PPP1R10 PPP1R15A PPP1R16B PSMB9 RAPGEF2 RASGEF1B RB1CC1 RBFOX2 REL RELL1 RIGI RNF125 RORA RPL39 RPS29 RSAD2 SAMD9 SAMD9L SBDS SEMA4D SERTAD1 SIK3 SP100 SPOCK2 STAT1 STAT2 STMN1 TENT5C TEX14 TGFBR3 TLE4 TMEM123 TNFAIP3 TNFSF10 TP53 TRIM22 TSC22D3 TSPYL2 TUBA1A TUBA1B TUBA1C TUBB4B UBE2L6 USP9Y UTY XAF1 XRN1 YES1 ZBTB1 ZFP36 ZNF331 ZSWIM6
